Paper: PMC6997077
Gene lists read by software from the paper's tables and supplementary files (Rummagene). Names were converted to human gene symbols, whatever the organism studied; row order is not kept.

Column: CAM4-9-1161-s005.xlsx-stromal_score-DEGs-row_names_tT
Caption: DEGs were screened based on stromal sores (|log2fold‐change| > 1, FDR < 0.05, Table **S3**)  Click here for additional data file
Genes (1451): A1BG A2M ABCA6 ABCB4 ABCG2 ABI3 ABI3BP ABLIM2 ACAN ACAP1 ACAT2 ACKR1 ACKR5 ACP5 ACSL5 ACSM5 ADA2 ADAM11 ADAM28 ADAMTS15 ADAMTS16 ADAMTS2 ADAMTSL2 ADAMTSL3 ADAMTSL4 ADAP2 ADCY4 ADCY7 ADCYAP1 ADGRA2 ADGRE1 ADGRF4 ADGRF5 ADGRG3 ADGRG5 ADGRG6 ADGRL2 ADH1A ADIRF ADORA3 ADPRH ADRB2 AEBP1 AFAP1L2 AFF2 AGRP AIF1 AKR1C2 ALDH1L2 ALDH3B1 ALDH3B2 ALDOC ALLC ALOX5 ALOX5AP ALPK2 ALPK3 AMH AMOT ANGPT1 ANK1 ANKRD22 ANKRD29 ANO4 ANO9 ANOS1 ANPEP ANXA1 ANXA3 AOAH APBB1IP APCDD1 APLNR APOBEC2 APOBEC3G APOBR APOL3 APOL4 AQP1 AQP9 ARAP3 ARHGAP10 ARHGAP15 ARHGAP25 ARHGAP30 ARHGAP31 ARHGAP44 ARHGAP6 ARHGAP8 ARHGAP9 ARHGDIB ARHGEF17 ARHGEF35 ARHGEF5 ARL11 ARMC12 ARMH4 ARRB1 ARRB2 ARSD ASB4 ASGR1 ASGR2 ASIC3 ASPN ASTN1 ATP2B2 ATP2C2 ATP4A ATP8B4 ATRNL1 AVPR2 AXDND1 AXIN2 AXL B3GALT2 B3GNT8 B4GALNT1 BASP1 BATF BATF3 BCL11A BCL2 BCL2A1 BCL6B BEST1 BEST4 BFSP1 BGN BHLHE22 BIK BIN2 BMF BMP2 BMP3 BMP7 BNC2 BOC BRINP2 BRSK1 BTK C11orf21 C11orf52 C12orf75 C16orf54 C1QA C1QB C1QC C1QL4 C1R C1S C1orf115 C1orf162 C2 C3AR1 C4orf50 C5AR2 C6orf141 C9orf43 CA8 CAB39L CACNA2D4 CACNB1 CACNB2 CADM1 CALHM2 CALHM5 CALHM6 CAMK2A CAPG CARD11 CARD16 CARD9 CASP1 CAV1 CAVIN2 CAVIN3 CBLN3 CBLN4 CCDC102B CCDC68 CCDC73 CCDC78 CCDC8 CCL13 CCL14 CCL18 CCL19 CCL2 CCL21 CCL23 CCL3 CCL3L3 CCL4 CCL4L2 CCL5 CCL8 CCN1 CCN2 CCR1 CCR2 CCR4 CCR5 CCR7 CD109 CD14 CD163 CD180 CD1C CD1E CD2 CD200 CD200R1 CD209 CD226 CD244 CD247 CD248 CD27 CD28 CD300A CD300C CD300LB CD300LF CD33 CD37 CD38 CD3D CD3E CD3G CD4 CD40 CD40LG CD44 CD48 CD52 CD53 CD6 CD68 CD69 CD7 CD72 CD74 CD79B CD80 CD83 CD84 CD86 CD8A CD8B CD93 CD96 CDC42EP2 CDC42EP3 CDC42EP5 CDCP1 CDH5 CDK14 CEACAM19 CEACAM21 CELF2 CELF4 CEMIP CERKL CES4A CFB CFD CFH CGAS CH25H CHD7 CHRDL1 CHRNA3 CHRNA4 CHRNB4 CHST15 CHST6 CHSY3 CIB4 CIDEA CIDEB CIITA CIMAP1B CISH CIT CITED1 CLCA2 CLCF1 CLDN1 CLDN11 CLDN5 CLEC10A CLEC12A CLEC14A CLEC2B CLEC3B CLEC4E CLEC7A CLEC9A CLIC2 CLIC3 CLNK CLVS2 CMKLR1 CNN2 CNTNAP2 COBL COL10A1 COL12A1 COL14A1 COL16A1 COL1A1 COL1A2 COL21A1 COL23A1 COL26A1 COL3A1 COL5A2 COL6A1 COL6A2 COL6A3 COL8A2 COLEC12 COPZ2 CORO1A CPM CPNE5 CPXM1 CR1 CRIP1 CRIP2 CRIP3 CRTAM CRYBB1 CSF1 CSF1R CSF2RA CSF2RB CSF3R CSGALNACT1 CSRP1 CST5 CST7 CSTA CTAGE4 CTAGE9 CTF1 CTLA4 CTSC CTSG CTSH CTSS CTSW CTXN2 CX3CR1 CXCL1 CXCL10 CXCL11 CXCL12 CXCL9 CXCR3 CXCR6 CYBA CYBB CYGB CYP1B1 CYP27A1 CYP27B1 CYP2D6 CYP2S1 CYP3A7 CYP4X1 CYP51A1 CYS1 CYSLTR1 CYSRT1 CYTH4 CYTIP CYTL1 DAAM2 DAPP1 DBNDD2 DCANP1 DCLK1 DEF6 DENND3 DEPDC7 DEPP1 DHCR7 DHRS2 DHRS9 DIRAS1 DKK2 DLX4 DLX6 DNALI1 DNASE1L2 DNASE1L3 DOCK11 DOCK2 DOK2 DOK6 DPEP2 DPP10 DPT DPYD DPYSL3 DRC5 DSC2 DSCAM DTX1 EBF2 EBF3 EBI3 EBP ECHDC3 ECM1 ECM2 ECRG4 EDAR EDIL3 EDNRA EEF1A2 EEIG2 EFCC1 EFEMP1 EFNA3 EFNB2 EFS EGFLAM EGR2 ELAPOR2 ELK3 ELN ELOVL3 EMCN EMILIN1 EMILIN2 EML6 EMP1 EMP3 EN1 ENG ENPEP ENPP1 ENTPD8 EOMES EPAS1 EPB41L1 EPHA1 EPHA2 EPHA4 EPHB6 EPO EPOP EPS8 ERG28 ESR1 ESRP1 ESRRG ETS1 EVA1B EVC2 EVI2A EVI2B EVX1 F13A1 F2RL3 F3 FABP3 FADS2 FAM110B FAM124B FAM167B FAM169A FAM178B FAM20A FAM20C FAM25A FAM78A FASLG FAT3 FAT4 FBLIM1 FBLN2 FBLN7 FBP2 FBXO17 FBXO27 FBXO32 FBXW10 FCER1G FCGR1A FCGR2A FCGR2B FCGR2C FCGR3A FCGRT FCMR FCN1 FCRL3 FCRL5 FCRL6 FDX1 FERMT3 FES FFAR2 FGD2 FGD3 FGD5 FGF14 FGFBP2 FGL2 FGR FILIP1 FILIP1L FITM1 FLI1 FLNA FLT3 FLT4 FMNL1 FMNL3 FMO3 FMOD FOLR2 FOS FOXD2 FOXD3 FOXD4 FOXD4L1 FOXN4 FPR1 FPR2 FPR3 FRMD4B FRRS1 FRZB FSD1 FUT2 FUT7 FXYD1 FXYD5 FYB1 G0S2 GAL3ST4 GALNT16 GALNT6 GAPT GAS1 GAS6 GAS7 GBGT1 GBP2 GBP4 GBP5 GCNT2 GCSAM GEM GFI1 GGTA1 GIMAP1 GIMAP4 GIMAP5 GIMAP6 GIMAP7 GIMAP8 GJA4 GJA5 GJD3 GLT8D2 GMFG GNA14 GNA15 GNAZ GNG2 GNGT2 GNLY GNPTAB GNRHR GOLGA7B GPAM GPER1 GPM6A GPNMB GPR12 GPR132 GPR171 GPR176 GPR18 GPR183 GPR34 GPR55 GPR61 GPR65 GPR68 GPR82 GPR84 GPRC5A GPRC6A GPRIN3 GPSM3 GPX7 GRAP2 GRB7 GREB1 GREB1L GREM2 GRID1 GRIK5 GRIN2C GSDMA GSTM5 GSTP1 GSTT2 GTSF1 GUCY1A1 GUCY1A2 GUCY1B1 GYPC GZMA GZMB GZMH GZMK GZMM HAAO HACD4 HAO2 HAPLN3 HAVCR2 HCK HCLS1 HCST HDAC9 HDC HGF HIF3A HK3 HLA-DMA HLA-DOA HLA-DOB HLA-DPA1 HLA-DPB1 HLA-DQA1 HLA-DQA2 HLA-DQB1 HLA-DQB2 HLA-DRA HLA-DRB1 HLA-DRB5 HMGCR HMGCS1 HMX1 HMX3 HNMT HOXA11 HOXA7 HOXB13 HOXB7 HOXC10 HOXC11 HOXC13 HOXC9 HOXD10 HPCAL4 HPGDS HR HRC HRCT1 HRH1 HS3ST1 HS3ST3A1 HS3ST3B1 HS3ST4 HSD11B1 HSD17B7 HSD3B1 HSD3B2 HSPA12B HTR1E HTR2B HTR7 HVCN1 ICAM1 ICAM4 ICOS ICOSLG ID1 ID3 IDI1 IER3 IFI30 IFITM2 IGDCC4 IGF1 IGF2BP1 IGFBP4 IGFBP5 IGSF21 IGSF5 IGSF6 IKBKE IKZF1 IKZF3 IL10 IL10RA IL12A IL12RB1 IL13RA2 IL15RA IL16 IL18 IL1B IL2RA IL2RB IL2RG IL33 IL6 IL7 INKA1 INMT INPP5D INSIG1 INSYN1 IPCEF1 IRAK3 IRF1 IRF4 IRF5 IRF7 IRF8 ISLR ITGA4 ITGAL ITGAM ITGAX ITGB2 ITGB3 ITGB4 ITGB7 ITGBL1 ITK ITM2A ITPRIPL1 JAKMIP1 JAML JHY JPH4 JUP KAZN KCNG1 KCNH3 KCNK17 KCNK9 KCNMB1 KCNN1 KCNN2 KCNN4 KCTD12 KIAA0040 KIAA0319 KIF21B KIF5C KITLG KL KLF12 KLF17 KLHDC7B KLHL14 KLHL6 KLK1 KLRB1 KLRD1 KLRF1 KLRK1 KRT19 KRT8 KYNU LAD1 LAIR1 LAMC2 LAPTM5 LARGE2 LAT2 LCK LCP1 LCP2 LDLR LEF1 LFNG LGALS2 LGALS9 LGALS9C LGI2 LGI3 LGI4 LGR5 LGR6 LHFPL6 LHX5 LILRA1 LILRA2 LILRA5 LILRA6 LILRB1 LILRB2 LILRB3 LILRB4 LILRB5 LIMD2 LIPC LMCD1 LMO1 LMX1B LONRF3 LOXL1 LOXL4 LPA LPAR5 LPAR6 LRFN1 LRP1 LRRC32 LRRC75A LRRIQ1 LRRK1 LST1 LTB LTB4R LTF LY86 LY9 LY96 LYL1 LYN LYZ M1AP MACF1 MAF MAGEB3 MALL MAP2K6 MAP3K8 MAP4K1 MAPK4 MAPK8IP1 MARVELD1 MATK MATN2 MBOAT1 MBP MC2R MCOLN2 MCTP1 MDFI MDFIC MDGA2 MEGF6 MEOX1 MEOX2 MERTK METRNL MFAP2 MFAP4 MFNG MGAT4A MGMT MGP MILR1 MISP MITF MLC1 MLKL MMD2 MMP11 MMP2 MMP23B MMRN2 MNDA MOB4 MPEG1 MPZL2 MRAP2 MRC1 MRC2 MREG MRGPRF MS4A1 MS4A14 MS4A15 MS4A2 MS4A4A MS4A6A MS4A7 MSC MSMO1 MSN MSR1 MT1A MT1G MTCL3 MTFP1 MVD MX2 MXRA8 MYCL MYH6 MYLK MYO1B MYO1F MYO1G MYO5B MYO7B MYOF NAALADL1 NABP1 NAP1L3 NAT16 NBL1 NBPF1 NCF1 NCF2 NCF4 NCKAP1L NCR3 NEURL2 NEUROG2 NFAM1 NFATC4 NFKBIZ NGFR NIBAN1 NINJ2 NKD1 NKG7 NKPD1 NKX3-2 NLGN4X NLRP1 NLRP3 NNMT NOS2 NOTCH1 NOTCH3 NPL NPTX1 NR2F1 NR5A1 NRP2 NRROS NRTN NRXN2 NSG1 NTF3 NTNG2 NUDT10 NUDT11 NUTM2F OGN OIT3 OLFML1 OLFML2A OLFML3 OLIG1 ONECUT2 OR2A4 OR2A7 OSM OSR1 OXER1 P2RX1 P2RY10 P2RY12 P2RY13 P2RY14 P2RY6 PABPC4L PAG1 PALD1 PALM PALM2AKAP2 PAMR1 PAPLN PAPPA PARP15 PARVG PAX2 PCBP3 PCDH12 PCDH15 PCDH17 PCDH7 PCP4 PDCD1 PDCD1LG2 PDE1A PDE3A PDE4A PDE6B PDGFRB PDLIM4 PDX1 PEAK3 PEAR1 PGAP4 PHETA2 PHF21B PHLDA2 PHLDB2 PHYHD1 PIEZO2 PIK3AP1 PIK3CD PIK3CG PIK3R5 PIK3R6 PILRA PITX1 PKIB PLA2G2D PLA2G4A PLA2G4D PLA2G7 PLAAT4 PLAC9 PLAT PLAU PLAUR PLBD1 PLCB2 PLCL1 PLCXD3 PLD4 PLD5 PLEK PLEKHA6 PLEKHG3 PLEKHG6 PLEKHO1 PLIN2 PLN PLP1 PLPPR1 PLTP PMAIP1 PMEPA1 PNLIPRP2 PNMA6A PNMA8B PNPLA3 PODN PODXL POSTN POU2AF1 POU2F2 POU4F1 PPM1E PPP4R4 PRAG1 PRAME PRDM1 PRDM12 PRDM8 PREX2 PRF1 PRICKLE2 PRKAR2B PRND PROCR PRR15 PRR5-ARHGAP8 PRSS8 PTAFR PTGDR PTGDS PTGER2 PTGER4 PTGIR PTGS1 PTGS2 PTPN22 PTPRB PTPRC PTPRCAP PTPRF PTPRH PTPRJ PTPRO PTX4 PYCARD PYHIN1 PYROXD2 QPCT RAB34 RAB37 RAC2 RADX RAMP3 RARB RASA3 RASAL3 RASGRF2 RASGRP3 RASGRP4 RASL11A RASSF2 RASSF4 RCSD1 REG3G RELN REM1 RERG RFLNA RFTN1 RFX6 RFX8 RGMA RGS1 RGS10 RGS16 RGS18 RGS2 RGS9BP RHBDF2 RHBDL3 RHBG RHEX RHOD RHOF RHOH RHOJ RHOU RIN1 RIPK3 RIPK4 RNASE6 RNF144B RNF39 ROBO4 ROPN1B RORB RRAD RRAS RSPO3 RTN4R RUBCNL RUNX3 S100A11 S100A16 S100A3 S100A4 S100A6 S100A9 S100B S1PR3 S1PR4 SACK1A SAMD3 SAMSN1 SARDH SASH3 SBK1 SC5D SCARB1 SCEL SCHIP1 SCIMP SCML4 SCN1B SCN4B SCN9A SCUBE1 SECTM1 SELE SELENBP1 SELL SELP SELPLG SEMA3A SEMA3C SEMA3D SEMA3G SEMA4A SEMA4G SEMA6B SERINC2 SERPINA1 SERPINF1 SERPING1 SERPINI2 SFRP2 SGSM1 SH2D1A SH2D2A SH2D3C SH3BP1 SH3BP2 SH3D19 SH3TC1 SHE SHISAL1 SHISAL2A SHOC1 SHROOM3 SIDT1 SIGLEC1 SIGLEC10 SIGLEC12 SIGLEC14 SIGLEC5 SIGLEC7 SIGLEC9 SIM2 SIRPB2 SIRPG SIT1 SLA SLA2 SLAMF1 SLAMF6 SLAMF7 SLAMF8 SLC12A1 SLC15A3 SLC16A5 SLC17A7 SLC1A2 SLC22A11 SLC22A17 SLC24A5 SLC29A4 SLC2A14 SLC2A4 SLC2A5 SLC30A10 SLC37A2 SLC40A1 SLC44A4 SLC49A3 SLC4A3 SLC51A SLC6A9 SLC9A2 SLCO2A1 SLCO2B1 SLFN11 SLFN5 SLIT2 SLIT3 SLITRK4 SLPI SMCP SMIM3 SMOC2 SNAI1 SNCAIP SOD3 SOWAHA SOWAHB SOX17 SOX30 SOX7 SP140 SP5 SPI1 SPINT2 SPN SPRY1 SQLE SRCIN1 SRGN ST14 ST8SIA4 ST8SIA5 STAB1 STAP2 STARD4 STARD8 STAT4 STEAP4 STING1 STON1 STON2 STX11 SUCNR1 SULF1 SUSD2 SVEP1 SVIL SYK SYNPO2 SYNPO2L SYT7 SYTL1 SYTL2 SYTL3 TACR1 TAFA4 TAGAP TAMALIN TASL TBC1D10C TBX21 TBX3 TBXAS1 TCF21 TCIM TCIRG1 TDRD12 TEK TESPA1 TFEB TFEC TFF3 TFPI2 TFR2 TGFB1 TGFBI TGFBR2 TGM2 THBD THBS2 THEMIS THEMIS2 THY1 TIE1 TIGIT TINAGL1 TIPE2 TIPE3 TLE6 TLR2 TLR4 TLR5 TLR7 TLR8 TM4SF1 TMC4 TMC6 TMC8 TMEM106A TMEM119 TMEM150B TMEM154 TMEM233 TMEM71 TMIGD2 TNC TNF TNFAIP2 TNFRSF10D TNFRSF11A TNFRSF18 TNFRSF1B TNFSF12 TNFSF12-TNFSF13 TNFSF8 TNK1 TNNI3 TNS3 TP53AIP1 TPSAB1 TPSB2 TPSD1 TRABD2A TRAF3IP3 TRAT1 TREM2 TRIM22 TRIM58 TRIM9 TRIP6 TRPA1 TRPC6 TRPM2 TRPV4 TSPAN1 TSPAN2 TSPAN32 TSPAN7 TUBB8 TYMP TYRO3 TYROBP UBASH3A UBASH3B UBD UBE2QL1 UCP2 UGCG UNC79 USH1G USHBP1 UST VAMP5 VAMP8 VASN VAV1 VAV3 VENTX VGLL3 VILL VIPR1 VMO1 VNN1 VNN2 VPREB3 VSIG4 VSNL1 VSTM4 WAS WDFY4 WDR86 WFIKKN1 WIPF1 WNT4 WNT5B XCL1 XCL2 XPNPEP2 ZAP70 ZBP1 ZBTB46 ZCCHC12 ZFP69 ZFPM2 ZIC2 ZNF114 ZNF135 ZNF154 ZNF208 ZNF217 ZNF22 ZNF257 ZNF280A ZNF300 ZNF354C ZNF385D ZNF454 ZNF536 ZNF578 ZNF662 ZNF676 ZNF683 ZNF711 ZNF804A ZNF831 ZNF835 ZNF879 ZNF883 ZP1

Column: CAM4-9-1161-s004.xlsx-immune_score-DEGs-row_names_tT
Caption: DEGs and 440 downregulated DEGs were screened (|log2fold‐change| > 1, FDR < 0.05, Table **S2**)  Click here for additional data file
Genes (1570): A1BG A2M ABCA6 ABCB1 ABCB4 ABCC6 ABI3 ABI3BP ABLIM2 ACAP1 ACBD7 ACE ACKR1 ACKR5 ACOT11 ACP5 ACSL5 ACSM5 ACTR3C ACY3 ADA2 ADAM11 ADAM28 ADAM32 ADAMDEC1 ADAMTSL4 ADAP2 ADCY4 ADCY5 ADCYAP1 ADGRD1 ADGRE1 ADGRF4 ADGRG5 ADGRG6 ADGRL1 ADGRL3 ADGRV1 ADH1C ADIRF ADORA3 ADPRH ADRB2 AFAP1L2 AFF2 AFF3 AGBL2 AGRP AGT AIF1 AIM2 AJM1 AKAP19 AKR1B10 AKR1D1 ALDH1A1 ALDH3B1 ALDH3B2 ALOX5 ALOX5AP ALPK2 ALPK3 AMH AMPD3 ANGPTL1 ANK3 ANKRD22 ANO4 ANO9 ANPEP ANXA1 ANXA3 AOAH AOC2 APBB1IP APC2 APCDD1 APLNR APOBEC3D APOBEC3G APOBEC3H APOBR APOC1 APOL1 APOL3 APOL4 ARAP2 ARAP3 ARHGAP10 ARHGAP15 ARHGAP22 ARHGAP24 ARHGAP25 ARHGAP30 ARHGAP31 ARHGAP6 ARHGAP9 ARHGDIB ARHGDIG ARHGEF35 ARHGEF4 ARHGEF5 ARK2C ARL11 ARMH1 ARMH4 ARRB1 ARRB2 ASB2 ASB4 ASB9 ASCL2 ASGR2 ASIC3 ASPNAT ASTN1 ATF5 ATP4A ATP8B3 ATP8B4 ATRNL1 AVPR2 AXDND1 AXL B2M B3GALT2 B3GNT3 B3GNT4 B3GNT8 B4GALNT1 B4GALNT3 B4GALNT4 BAG2 BAIAP3 BASP1 BATF BATF2 BATF3 BCAN BCL11A BCL2 BCL2A1 BDNF BEST1 BFSP1 BHLHE22 BIN2 BIRC3 BLNK BMF BNC2 BRINP2 BRSK1 BTK C11orf21 C11orf52 C12orf75 C16orf54 C1QA C1QB C1QC C1QL4 C1S C1orf105 C1orf162 C2 C2orf72 C3 C3AR1 C3orf52 C4BPB C4orf50 C5AR1 C5AR2 C6orf141 C9 CA8 CAB39L CABP4 CACNA1B CACNA1G CACNA1I CACNA2D4 CACNB2 CADM1 CALCR CALHM6 CALN1 CAMK2A CAMKK1 CAMSAP3 CAPG CAPN11 CARD11 CARD16 CARD9 CASKIN1 CASP1 CATSPER1 CAVIN2 CAVIN3 CBLN3 CBLN4 CBS CCDC68 CCDC78 CCL13 CCL14 CCL16 CCL19 CCL2 CCL21 CCL23 CCL3 CCL3L1 CCL3L3 CCL4 CCL4L2 CCL5 CCL8 CCN2 CCR1 CCR2 CCR5 CCR7 CD109 CD14 CD163 CD163L1 CD180 CD1C CD1E CD2 CD200 CD200R1 CD209 CD226 CD244 CD247 CD248 CD27 CD274 CD28 CD300A CD300C CD300LB CD300LF CD33 CD36 CD37 CD38 CD3D CD3E CD3G CD4 CD40 CD40LG CD44 CD48 CD52 CD53 CD6 CD68 CD69 CD7 CD72 CD74 CD79A CD79B CD80 CD83 CD84 CD86 CD8A CD8B CD93 CD96 CDC42EP2 CDC42EP5 CDCP1 CDH11 CDH15 CDH26 CDH5 CDK14 CDSN CEACAM21 CEACAM4 CEBPA CEL CELF4 CELF5 CEP170B CERKL CES4A CETP CFAP46 CFAP96 CFB CFH CH25H CHD7 CHGB CHI3L1 CHI3L2 CHMP4C CHRNA3 CHRNA4 CHST13 CHST15 CHST6 CHST8 CIB4 CIDEA CIITA CIMAP3 CIMIP2B CISH CIT CITED1 CKMT1A CLCF1 CLCN2 CLDN1 CLDN5 CLEC10A CLEC12A CLEC14A CLEC2B CLEC3B CLEC4A CLEC4E CLEC7A CLEC9A CLGN CLIC2 CLIC3 CLSTN2 CLVS1 CLVS2 CMKLR1 CNN2 CNNM1 CNTFR COBL COL12A1 COL14A1 COL21A1 COL26A1 COL6A1 COL8A2 COLEC12 COLGALT2 COPZ2 CORIN CORO1A COX6B2 COX7A1 CPA1 CPM CPNE4 CPVL CPXM1 CPXM2 CR1 CR2 CRACDL CREB3L3 CRIP1 CRIP3 CRMP1 CRTAM CRYBB1 CSF1 CSF1R CSF2RA CSF2RB CSF3R CSGALNACT1 CST7 CSTA CTAGE4 CTF1 CTLA4 CTNND2 CTSA CTSC CTSG CTSH CTSS CTSW CTXN1 CX3CR1 CXCL1 CXCL10 CXCL11 CXCL12 CXCL13 CXCL2 CXCL9 CXCR2 CXCR3 CXCR6 CYBA CYBB CYP1B1 CYP27A1 CYP27B1 CYP2S1 CYP3A7 CYP4X1 CYP7B1 CYSLTR1 CYSLTR2 CYTH4 CYTIP CYTL1 DAPP1 DBNDD2 DCANP1 DDN DEF6 DENND3 DEPP1 DEUP1 DHCR7 DHRS2 DHRS9 DLGAP3 DLL3 DLX4 DLX6 DMBX1 DMTN DNALI1 DNASE1L2 DNASE1L3 DOCK11 DOCK2 DOK2 DPEP2 DPEP3 DPF1 DPP10 DPT DPYD DPYSL4 DPYSL5 DRC5 DSC2 DSCAM DSG2 DTX1 EBF2 EBI3 ECRG4 ECSCR EDAR EEF1A2 EFCC1 EFEMP1 EFNA2 EFNA3 EGFLAM EGR2 EMB EMCN EMILIN2 EML6 EMP3 EMX2 EN2 ENC1 ENDOU ENPEP ENTPD8 EOMES EPHA1 EPHA4 EPHB6 EPHX3 EPO EPOP EPS8 EPS8L1 EPSTI1 ERMN ERN1 ESRRG ESYT3 ETS1 ETV4 EVA1A EVA1B EVI2A EVI2B EVX1 F12 F13A1 FABP3 FAM110D FAM114A1 FAM124B FAM162B FAM167B FAM169A FAM171A1 FAM177B FAM178B FAM20A FAM25A FAM78A FARP1 FASLG FAT3 FBP2 FBXL16 FBXO32 FCER1A FCER1G FCGBP FCGR1A FCGR2A FCGR2B FCGR2C FCGR3A FCGRT FCMR FCN1 FCRL3 FCRL6 FCRLA FERMT3 FES FGD2 FGD3 FGD5 FGF12 FGF9 FGL2 FGR FILIP1L FKBP10 FLI1 FLT3 FMNL1 FMNL3 FMO3 FOLR2 FOS FOXD4 FOXD4L1 FOXN4 FPR1 FPR2 FPR3 FREM2 FRMD4B FRRS1L FRZB FSCN1 FSD1 FUT2 FUT7 FXYD2 FXYD5 FXYD6 FYB1 G0S2 GAL3ST4 GALNT14 GALNT16 GALNT5 GALNT6 GALNT9 GAPT GAS2L3 GAS6 GAS7 GATA1 GATA3 GATM GBGT1 GBP1 GBP2 GBP4 GBP5 GCNT2 GCNT3 GCSAM GEM GFI1 GFI1B GGTA1 GHRL GIMAP1 GIMAP4 GIMAP5 GIMAP6 GIMAP7 GIMAP8 GIPC2 GJA4 GJA5 GLIPR1 GLT8D2 GMFG GNA14 GNA15 GNAZ GNG2 GNGT2 GNLY GNMT GOLGA7B GPBAR1 GPIHBP1 GPNMB GPR12 GPR132 GPR171 GPR174 GPR18 GPR183 GPR34 GPR55 GPR61 GPR65 GPR82 GPR84 GPRC5A GPRC6A GPRIN3 GPSM3 GPT GPX3 GPX7 GRAMD1C GRAP2 GRB7 GREB1 GREB1L GRID1 GRID2 GRIK5 GSDMA GSDMC GSDME GSG1 GSTA1 GSTA2 GSTM2 GSTP1 GTSF1 GUCY1A1 GYPC GZMA GZMB GZMH GZMK GZMM H2BC21 H3C10 HAAO HACD4 HAGHL HAMP HAND1 HAO2 HAPLN3 HAPLN4 HAVCR2 HCK HCLS1 HCST HDAC9 HDC HFE HGF HHATL HIF3A HK3 HLA-A HLA-B HLA-C HLA-DMA HLA-DMB HLA-DOA HLA-DOB HLA-DPA1 HLA-DPB1 HLA-DQA1 HLA-DQA2 HLA-DQB1 HLA-DQB2 HLA-DRA HLA-DRB1 HLA-DRB5 HLA-E HLA-F HMGCR HMOX1 HMX1 HMX2 HMX3 HNMT HOXA11 HOXA13 HOXA2 HOXB13 HOXC10 HOXC13 HOXC9 HPGDS HPN HR HRC HRCT1 HRH1 HS3ST1 HS3ST4 HS3ST5 HSD11B1 HSD3B2 HSPA12B HTR2B HTR7 HUNK HVCN1 ICA1 ICAM1 ICAM2 ICAM5 ICOS ICOSLG IER3 IFI30 IFITM1 IFITM2 IGF1 IGFBP4 IGSF21 IGSF5 IGSF6 IKBKE IKZF1 IKZF3 IL10 IL10RA IL12A IL12RB1 IL15RA IL16 IL17D IL18 IL18BP IL18RAP IL1B IL1RN IL2RA IL2RB IL2RG IL33 IL6 IL7 ILDR1 INHA INKA1 INPP5D IPCEF1 IQUB IRAG2 IRF1 IRF4 IRF5 IRF6 IRF7 IRF8 ISM2 ITGA4 ITGAL ITGAM ITGAX ITGB2 ITGB4 ITGB7 ITK ITLN2 ITM2A ITPR3 ITPRIPL1 IZUMO1 JAKMIP1 JAML JCHAIN JHY JPH3 JPH4 KAZALD1 KAZN KBTBD12 KBTBD8 KCNG1 KCNH3 KCNK3 KCNK5 KCNK9 KCNMB1 KCNN4 KCNQ2 KCTD19 KDF1 KHDRBS2 KHK KIAA0040 KIF21B KIF26A KIF5C KLF12 KLF17 KLHDC7B KLHL6 KLK1 KLRB1 KLRC1 KLRD1 KLRF1 KLRK1 KMO KRT18 KRT19 KRT8 KYNU LAD1 LAIR1 LAMC2 LAPTM5 LAT2 LCK LCP2 LDLR LEF1 LFNG LGALS2 LGALS9 LGALS9C LGI2 LGI3 LGI4 LGR5 LGSN LHX5 LILRA1 LILRA2 LILRA5 LILRA6 LILRB1 LILRB2 LILRB3 LILRB4 LIMD2 LIPC LMOD1 LMTK1 LMX1B LONRF3 LOXL1 LOXL3 LOXL4 LPAR5 LPAR6 LRFN1 LRP4 LRRC24 LRRC25 LRRC36 LRRC4C LRRC66 LRRC75A LRRK1 LSMEM2 LST1 LTB LTB4R LTB4R2 LTC4S LTF LY86 LY9 LY96 LYL1 LYN LYZ M1AP MACC1 MAF MAGEB3 MALL MAP3K8 MAP4K1 MAPK4 MAPK8IP1 MAPT MARCO MBOAT1 MBP MC2R MCF2 MCOLN2 MCTP1 MCTP2 MDFIC MDGA2 MED12L MEFV MEIOB MERTK MET METRNL MFAP4 MFNG MGAT4A MGP MILR1 MIP MISP MLKL MMD2 MMP17 MMRN2 MNDA MOCOS MPEG1 MPZ MPZL2 MRC1 MREG MROH7 MS4A1 MS4A14 MS4A15 MS4A2 MS4A4A MS4A6A MS4A7 MSC MSLN MSN MSR1 MT1G MT1M MTCL3 MTMR11 MX2 MXRA5 MYBPHL MYCL MYO18A MYO1B MYO1F MYO1G MYO7B MYOZ2 NAALADL1 NABP1 NAT16 NAT2 NBPF1 NCAM2 NCF1 NCF2 NCF4 NCKAP1L NCR3 NDP NDRG4 NECAB2 NECTIN1 NETO2 NEURL2 NEUROG2 NFAM1 NFASC NFATC4 NFIC NFIX NFKBIZ NGEF NHERF1 NIBAN1 NINJ2 NKD1 NKG7 NKPD1 NKX3-2 NLRP1 NLRP3 NME8 NMNAT2 NNMT NPAS2 NPL NPTX1 NR0B2 NR4A3 NR5A1 NRG4 NRROS NRTN NSG1 NTN5 NTNG2 NUDT10 NUDT11 NXPH4 ODAD4 OLFM2 OLFML1 OLFML3 OLR1 ONECUT2 OR2A7 OR51E1 OSCAR OSM OXER1 P2RX1 P2RY10 P2RY12 P2RY13 P2RY14 P2RY6 P3H3 PADI2 PAG1 PALD1 PAPOLB PAQR6 PARP15 PARVG PAX2 PCDH12 PCP4 PDCD1 PDCD1LG2 PDE1A PDE2A PDE6B PDGFB PDX1 PDZD4 PEAK3 PECAM1 PEDS1-UBE2V1 PEG10 PELI2 PFKP PGA3 PGAP4 PHETA2 PHF21B PHLDA2 PHLDB2 PHYHD1 PI3 PIANP PIEZO2 PIK3AP1 PIK3CD PIK3CG PIK3R5 PIK3R6 PILRA PITX1 PKIB PKIG PLA1A PLA2G2D PLA2G4A PLA2G7 PLAAT4 PLAC8 PLAT PLAU PLAUR PLB1 PLBD1 PLCB2 PLCL1 PLCXD3 PLD4 PLD5 PLEK PLEKHA6 PLEKHB1 PLEKHG6 PLEKHO1 PLPP2 PLPP4 PLPPR1 PLPPR3 PLTP PLXNB3 PMAIP1 PMEL PNLIPRP2 PNMA6A PNMA8B POU2AF1 POU2F2 POU4F1 PRAG1 PRAM1 PRDM1 PRDM12 PRF1 PRICKLE2 PRKAR2B PRKCA PRND PROCR PRODH PROX1 PRR5L PRR7 PRSS22 PSD PSD3 PSMB10 PSMB8 PSMB9 PTAFR PTGDR PTGDS PTGER2 PTGER4 PTGS1 PTGS2 PTPN22 PTPN6 PTPRB PTPRC PTPRCAP PTPRF PTPRH PTPRJ PTPRO PTPRR PTPRS PTX4 PYCARD PYCR1 PYDC1 PYHIN1 PYROXD2 QPCT QRICH2 RAB17 RAB33A RAB37 RAB3B RAC2 RALYL RAMP2 RAMP3 RAP2B RARB RASAL3 RASGEF1B RASGRP4 RASSF2 RASSF4 RBM24 RCSD1 RELN REM1 RENBP RFX8 RGL4 RGS1 RGS10 RGS13 RGS18 RGS9BP RHBDF2 RHBDL3 RHBG RHEX RHOD RHOH RHOU RIIAD1 RIMBP2 RIN3 RIPK3 RIPK4 RNASE1 RNASE6 RNF125 RNF144B RNF39 ROBO4 ROPN1B RORB RORC RPRM RRAD RTN4R RTP4 RUBCNL RUNX3 RXFP3 S100A11 S100A13 S100A16 S100A2 S100A3 S100A4 S100A6 S100A8 S100A9 S100B S1PR3 S1PR4 SACK1A SALL2 SAMD3 SAMSN1 SARDH SASH3 SBK1 SCARB1 SCIMP SCML4 SCN1B SCUBE1 SDK2 SECTM1 SELE SELL SELP SELPLG SEMA3A SEMA3G SEMA4A SEMA6B SERINC2 SERINC5 SERPINA1 SERPINE2 SERPINF1 SERPING1 SERPINI1 SERPINI2 SEZ6L SFRP1 SGSM1 SH2D1A SH2D1B SH2D2A SH2D3C SH3BP1 SH3BP2 SH3BP4 SH3D19 SH3TC1 SHANK2 SHE SHISAL1 SHISAL2A SHOC1 SHROOM3 SIDT1 SIGLEC1 SIGLEC10 SIGLEC12 SIGLEC14 SIGLEC5 SIGLEC7 SIGLEC8 SIGLEC9 SIM2 SIRPB2 SIRPG SIT1 SKAP1 SLA SLA2 SLAMF1 SLAMF6 SLAMF7 SLAMF8 SLC12A1 SLC13A3 SLC15A3 SLC16A10 SLC16A5 SLC17A7 SLC17A9 SLC22A17 SLC29A4 SLC2A1 SLC2A14 SLC2A5 SLC30A10 SLC30A2 SLC37A2 SLC40A1 SLC43A3 SLC44A4 SLC47A1 SLC49A3 SLC6A9 SLC7A1 SLC7A4 SLC7A7 SLC8A2 SLC9A3 SLC9A9 SLCO2A1 SLCO2B1 SLFN11 SLIT2 SLPI SMIM3 SMOC1 SMOC2 SNAI1 SNCA SNX20 SOCS3 SORBS2 SORCS2 SOWAHA SOX1 SOX17 SOX18 SOX30 SOX7 SP140 SP5 SPAG17 SPI1 SPINT2 SPN SPNS3 SRCIN1 SRGN SSTR2 ST14 ST3GAL6 ST8SIA4 ST8SIA5 STAB1 STAP1 STAP2 STARD10 STARD5 STARD8 STAT4 STEAP4 STING1 STRA6 STX11 SUCNR1 SUSD2 SV2C SVEP1 SYBU SYK SYNGR3 SYNPO2 SYNPO2L SYT3 SYT5 SYT7 SYTL1 SYTL2 SYTL3 TACR1 TACSTD2 TAFA4 TAFA5 TAGAP TAGLN3 TAMALIN TARP TASL TBC1D10C TBX21 TBX3 TBX5 TBXAS1 TCIM TCIRG1 TDRD12 TEK TEKTIP1 TENT5B TESPA1 TFAP2C TFEB TFEC TFF3 TFPI TFR2 TGFBI TGFBR2 TGM2 THBD THEMIS THEMIS2 THSD7B THY1 TIE1 TIFAB TIGIT TINAGL1 TINCR TIPE2 TIPE3 TLE1 TLE6 TLL2 TLR10 TLR2 TLR4 TLR5 TLR7 TLR8 TM4SF1 TM4SF4 TM6SF1 TMC6 TMC8 TMEM106A TMEM119 TMEM121 TMEM145 TMEM150B TMEM154 TMEM176B TMEM184A TMEM229A TMEM233 TMEM236 TMEM255B TMEM273 TMEM52B TMEM59L TMEM71 TMIGD2 TMPRSS13 TNF TNFAIP2 TNFAIP3 TNFRSF10D TNFRSF14 TNFRSF18 TNFRSF1B TNFRSF21 TNFRSF8 TNFSF12 TNFSF12-TNFSF13 TNFSF13 TNFSF8 TNNI3 TNS3 TPSAB1 TPSB2 TPSD1 TRAF3IP3 TRAT1 TREM2 TRIM22 TRIM7 TRIM9 TRMT9B TRNP1 TRPA1 TRPC6 TRPM2 TRPV4 TSPAN1 TSPAN32 TSPAN7 TSTD1 TUBB8 TWIST2 TXLNB TYMP TYRO3 TYROBP UBASH3A UBASH3B UBD UBE2QL1 UCP2 UGCG UGT1A6 UGT1A8 UGT1A9 UNC13D UNC5A USHBP1 USP44 VAMP5 VAMP8 VAV1 VAV2 VAV3 VAX1 VENTX VGF VILL VIPR1 VMO1 VNN1 VNN2 VPREB3 VSIG4 VSIR VSNL1 VSTM4 VWA7 WAS WDFY4 WDR86 WFIKKN1 WNK2 WNT4 WNT5B XCL1 XCL2 XKR8 XYLT1 YJEFN3 YPEL4 ZAP70 ZBP1 ZCCHC12 ZDHHC20 ZFP69 ZFPM2 ZIC2 ZMAT4 ZMYND15 ZNF114 ZNF135 ZNF154 ZNF185 ZNF208 ZNF217 ZNF22 ZNF257 ZNF280A ZNF300 ZNF385B ZNF385D ZNF439 ZNF462 ZNF488 ZNF521 ZNF536 ZNF676 ZNF683 ZNF69 ZNF711 ZNF831 ZNF836
